Paper: PMC9022806
Source: Rummagene, which extracts columns of genes from supplementary tables. Genes are given as human symbols even where the study used another organism, and not in the table's order.

Column: pgen.1010138.s008.xlsx-DEGs-GeneName
Caption: A total of 540 genes were significantly up- or down-regulated in PALB2 knockdown cells (**S1 File**)  RNA-seq data and analysis(XLSX)  Click here for additional data file
Genes (405): TNFAIP1, DUXA, CYP2S1, CD163L1, NFKBIB, CCN2, IL4I1, C2CD5, ATP1A3, CAPN5, S100Z, ORC6, SGK1, GPC2, UQCRQ, HLA-DOA, ANXA1, CCDC136, PALLD, SRPRB, AMOT, TMEM234, EAPP, CXCL12, ROR1, GPSM3, ASPDH, COL18A1, PIGU, CEND1, KLK14, H3C10, PPP1R15A, ZNF616, SHF, ZNF425, SOWAHA, ITGA7, TMEM204, KIF5C, ZNF469, GARNL3, ARHGEF40, MYOZ3, SLC22A17, ZFHX2, MATN3, JTB, PALM3, IGF1, LIG3, PXDC1, S100A3, AMDHD1, ATCAY, ITGBL1, CPXM1, SLC66A1, STAC2, BDNF, PPP1R3G, YRDC, PLCL1, RHEBL1, KRTAP20-4, KCTD13, ATP5PO, TMEM171, ACP5, POFUT2, NEDD8, ADCY5, SLC67A1, SLC12A9, SLC2A12, CLIC5, H6PD, STX1A, SLC37A2, STARD8, H4C5, IDH2, ADGRB2, SPN, PSD2, GOLGA1, GPM6B, PRKDC, RELT, ABCA7, PLCB2, MOK, RIPPLY2, LRP1, SLC25A14, DNMT3A, SYNPO, ARMCX4, ZNF44, KCNN2, IL12RB1, KCNA6, CNIH2, NACAD, ZNF256, MPP3, ZFAND2A, CLIP3, DGKI, NRXN2, NYNRIN, COXFA4L2, TAFA3, THBS3, FXYD6, DOCK2, NDRG4, TMUB2, RASSF1, STK32A, SUSD6, ROS1, BNIP1, RFPL2, ADAMTS7, NOVA2, DNAJC22, SLC16A3, SLC16A13, HPCAL4, LRMDA, TLX2, CCIN, RASSF2, PLAUR, EMID1, KCNH7, L1CAM, JPH4, LRP12, NRK, DIABLO, TVP23A, SLC4A8, STAB2, FHIT, CYFIP2, SV2A, LRRC15, ZNF853, PDRG1, ALDOC, ENAH, ATP8B2, LIMK1, AGAP4, YEATS2, ECM1, DPYSL3, CILP2, ATF4, COL13A1, ATP5MJ, CPEB1, APOBEC3B, C3, RNF103, NAGPA, TP53I11, FCHO1, PRDM9, TRPV4, SALL2, GCNT7, ATP6V1C2, BCL7B, FABP3, TLN1, ACSS2, TUBB2B, PGCKA1, TUBB4A, ANPEP, PPP1R1B, CD6, BHMT2, FADS1, KCNG3, ABCC9, MYO18A, TCAF1, CBX5, PHLDB1, GPR132, KCNN3, SNCB, TRIM17, FBN2, LURAP1L, NPC2, FOS, DCTN5, ZNF226, IL21R, COL2A1, HSPG2, FADS2, MORN3, ZBTB43, CLDN18, PURG, NBL1, JAKMIP2, DCHS1, RTN2, INKA1, SORBS1, EMILIN1, GALNT12, TM7SF2, RGS16, CARD16, SCD, FRY, KREMEN2, ADAMTSL5, MRFAP1L1, OLFML2A, PPIF, SPIN2B, SIX3, PCDHA3, MRPL53, CYGB, APLP1, AGAP2, NDRG2, ZNF232, MTCL3, UQCC6, COL9A2, PLXNB3, TMEM18, H2AC20, NDUFAF5, UQCR10, CRISPLD2, MICAL1, FILIP1L, PTP4A3, GNPDA1, ARNT, SDK2, P2RX6, SAXO2, PSMB10, ZNF266, NAAA, DCHS2, GPATCH3, UVRAG, PFKFB4, PCDHB3, KRT17, SPNS1, DNAH5, ZNF23, ACE, TCP11, AHSA1, IL34, AIRIM, ABHD5, ACSM4, PCSK1N, PRKAB1, FASN, WHR1, SLAMF7, ASB9, TMEM59L, G6PD, RPA2, CIT, RGS9BP, TCTA, ATP5MG, TRIB1, CD40, BEST3, ASAP3, TNC, KIRREL3, WAS, SLC25A38, ARPC1A, TRIML2, FOSB, MTHFSD, SNAI3, MAK16, MT1E, KCNK7, TMEM176B, CHST6, TMEM176A, BOD1, SLPI, CCL7, ADAMTS10, RPL26L1, EHBP1L1, FAM131B, ZNF563, ANXA5, MICB, KCNH3, HCST, NES, PNPLA3, NDUFAF7, ZNF227, PALB2, ACVRL1, FOXO6, H3C6, SH3BP1, NIN, DHX58, SPP1, CASP4, MMP25, DUSP6, PLEKHA4, MX2, ZNF813, ZNF530, STON1, PRRT2, LSS, TMTC4, AVPI1, SLC2A6, HAS3, VAT1L, BLTP2, SAT1, OPLAH, TLDC2, SCNN1A, DPYSL2, ADAMTS4, CHD4, TMEM138, SAMD14, CACNG7, ZIK1, MESP1, SYT13, TNFRSF9, GPHRA, OAS3, ZNF880, DDIT3, MISFA, RNF149, SLC2A4, EPHX4, ARSI, RIMS3, GYG2, DHCR7, GLIPR2, CA14, CCNB1IP1, FBXW8, ISG20L2, CLSTN3, MAPK10, HOXC6, ASTN1, NPAS2, SPTA1, WIF1, ATP6V0E1, GON7, SPRY2, MAGEB10, MANSC1, MAP1A, CHST15, DENND2A, CADM3, NDNF, CRB2, GAD1, ALKBH3, RASGEF1B, FHIP1A, SULT1A1, VPS29, TRIM54, DGKG, LOXL4, PLA2G3
